Paper: PMC8285506
Source: Rummagene, which extracts columns of genes from supplementary tables. Genes are given as human symbols even where the study used another organism, and not in the table's order.

Column: 41467_2021_24615_MOESM10_ESM.xlsx-Figure_7-Unnamed_5
Genes (10): TOP2A, SMARCA5, HP1BP3, SSRP1, DHX37, XRCC6, NUMA1, BAZ1B, MKI67, SUPT16H

Column: 41467_2021_24615_MOESM10_ESM.xlsx-Figure_7-Unnamed_7
Genes (10): HEATR1, HP1BP3, MKI67, AHCTF1, MDC1, SSRP1, UBTF, ATXN2L, SUPT16H, BAZ1B

Column: 41467_2021_24615_MOESM10_ESM.xlsx-Figure_7-Unnamed_9
Genes (10): UTP3, NOP14, MPHOSPH10, NOL11, WDR75, RCC2, HEATR1, UTP20, UTP14A, BMS1

Column: 41467_2021_24615_MOESM5_ESM.xlsx-Supplementary_Data_2-Human
Caption: populations was similar to Ahnak (correlation coefficient ≥ 0.8) (Fig. 3d and Supplementary Data **2**)  Supplementary Data 2
Genes (283): PRKAG2, VIM, RFX2, RDH12, ADORA2A, GRK5, NEUROD4, GPR137B, DAG1, TCP11L2, LMO7, PRKAR2B, LHPP, CTLA4, SSPN, PIM1, RARG, PRODH, ZMIZ1, DGKE, TPPP3, ANKRD33B, GRAMD1B, MGAT4B, YPEL2, IL6R, SRSF12, S100A1, TBC1D5, PEA15, GLIPR2, LSP1, PACS2, SH2D6, NR2F6, TMEM106A, GBP2, CRIP2, S100A11, ARRB1, NFIX, LILRB5, ASPH, PIK3R5, SLFN12, ABCA5, FURIN, DNASE1L1, RTN4RL1, GBP6, ATF6, LILRA5, AHNAK2, PLEKHO2, HEPACAM2, MVP, DORIP1, CKAP4, NACC2, ZNF296, ATF3, PTPN22, IL18, RCN3, ACER2, FMO5, UPB1, SIRPG, GIMAP4, DGCR6, ARHGAP5, CYTH3, SLC2A1, KCNK6, CYP4F3, SLFN12L, ITGB7, SLC25A45, LPCAT4, ATP2B1, GBP3, PIK3IP1, TMEM176A, IFFO2, BCAT2, ABHD14A, FLOT1, LILRA6, NR1D1, SIRPA, FLNB, PDLIM1, MXRA8, P2RX4, EVI5, CAPN1, MTDH, SIRT3, TNFRSF1B, CDC42BPB, HPCAL1, ATRNL1, POLK, NOD2, APLP2, S100A10, SFXN3, STXBP6, NID1, MBP, MCC, APOBEC2, CHD1, HTT, DOCK8, TUBB6, DGAT2, FOSL2, APPL1, H6PD, TBC1D4, FBXW12, KRT222, SOS2, CHST7, TPM3, EMP3, VPS26B, ABHD14B, LMNA, CYP4F8, TSPAN14, THBS3, GRAMD2A, RUNX2, BLTP3A, ITGA5, ARL2, INPPL1, FRRS1, NFAM1, ANKRD37, PFKFB4, ST3GAL4, KLF6, CDC42EP4, PLSCR1, LILRB3, BKGD, RALBP1, PCMTD1, RASSF4, SERPINA3, F11R, PRMT2IP, RUSC1, DIRAS2, JAK3, SLC48A1, SLC17A9, ITGB1, ATG9A, TNFRSF19, TAGLN2, CSTPP1, S100A6, PIK3R1, CAPG, C1orf216, LILRA4, HIPK1, ASS1, SOS1, ZBTB42, FCHO2, PTPRS, ECE1, TPPP, LRRC8C, UNC5CL, NIBAN2, P2RX7, ST3GAL1, ROBO1, RELT, NADK, LTBP4, TOM1L2, CD80, S100A4, HOMER1, RFK, LILRB4, PKD1L3, RNF13, TMEM176B, TRIB1, SEMA4A, ZDHHC1, SOX5, HDAC5, HSPG2, PHYHD1, KIF9, SLC22A23, MYADM, PEPD, TMEFF1, AHNAK, AGPAT4, PSAPL1, PRKCZ, MYC, ACOT11, LRRC20, ANXA5, TPD52L2, TNFRSF8, MAPKBP1, LGALS1, NR3C2, ERO1B, EBPL, CACNA1E, TMPRSS13, PDCD1LG2, RAB31, NBEAL2, RIPK1, RASGRP4, MARVELD1, CSF2RB, PAFAH2, KRT8, PLEKHB2, ZCWPW1, SIRPB1, MAFA, FAM177A1, TRAPPC6B, PRRT2, CRTAP, CDC42SE2, FGL2, NCOA7, ZNF623, MAN1C1, CISH, STK38, ARHGAP18, SERTAD2, ORAI1, MICAL3, LZTFL1, PLP2, SORCS2, PTS, G6PC3, TPRN, PDE8A, ATP8B2, WDR13, TMEM109, B4GALT5, RCAN3, ZBTB32, CRIP1, PLEC, CAPN2, IL6ST, CD44, DGKH, LGALS3, WWOX, FLT3LG, SIPA1L1, SPECC1, DKKL1, TEP1, ITGAM, PTAFR, DGCR6L, AP1G2
